Source: Rummagene, which extracts columns of genes from supplementary tables. Genes are given as human symbols even where the study used another organism, and not in the table's order.

Genes (1710): SNRPA1 GCN1 DBR1 PSMG1 CDK4 PMF1-BGLAP NMU INTS8 MRPL12 DPH2 MSL3 MRTO4 ANAPC2 KITLG UCHL5 CCNG1 BTF3L4 EHMT2 IWS1 CCP110 ARPC5 SF3B3 BUB3 PTTG1 MTRFR NSMCE1 RPL39 GNAZ PELP1 MCM10 SMN1 EIF1 NUMA1 EIF4H EEA1 TXNL4A RAC1 KIF20A SSX2IP MAP3K7 RPS27A RBMX FGD1 TBCB RPL13A EIF4G1 COPB2 TOPBP1 DDX18 NUDCD3 MRPS18A NDC80 TRIL ELOA ZMAT2 CPSF1 MCPH1 RBM25 ORC4 TIMM13 PIH1D1 SMNDC1 RPL36 ASF1A FCER1G SEC11A MAEA CHMP3 NUDT21 NADK VCP TSEN2 UTP11 TTC27 CDKN1B PSMA3 AKT1 EIF2B4 IDE ZNF335 USP1 EXOSC6 NDC1 ARPC3 KIF20B LSM6 HNRNPA1 CIAO2B JAK1 LAMTOR3 PMF1 H4C9 ACTG1 XPR1 NKX3-2 COIL RBM34 PFDN1 POLR2J3 MECOM RPL36A DDX23 RANBP2 CCNE1 PPP2CB INO80B ANAPC10 GEMIN5 PPP1R42 SSRP1 KIF2C GPKOW RNPS1 CDCA3 PPP2CA POLR2D RRP8 EEF1A1 EIF3CL CDC20 ACTR5 MTX1 TOP2B COPA GNL1 NAE1 DPH1 LTV1 CUL3 TRMT1L ETV5 POLE2 ZFAND4 GINS3 RAB20 DDA1 SRC SULT6B1 CCAR1 PRC1 MFAP1 SFPQ VARS1 SH3GLB2 VHL PLEKHA5 RAD9B SRP54 BST2 MED16 SENP6 RBBP5 STRN3 CCNK SMG1 KIF15 DLAT NUP50 CNOT3 VPS13D HSF2 ELP3 PUF60 SMC4 WDR77 CLTC KIF22 MCM3 ACTN1 RPL5 CCND1 NSUN5 MRPS2 VPS36 KLF16 RFC4 DDX49 TUBA1B EIF3D PCF11 EIF3G ZNF830 TOB1 PRKCE HDAC1 POLD4 NPM1 HSPE1-MOB4 TP73 CDC5L DUT ILF3 ABHD18 NRDE2 AP3B1 WDR43 FAAP24 COPS6 ZMAT5 AXIN1 CIAO3 CDC34 PIM1 RBBP4 ZNRF3 DFFB CENPF NCSTN SMIM11 STAT3 BUB1B SREK1 EEF1B2 RPS27L FAM50A PFDN6 PSMA7 SF3A1 RPL38 KIF18A WDR31 MIGA2 RBM14-RBM4 PHB1 MCM2 FMNL1 PLK4 MYOD1 PRELID3A MRPS11 NUCLEOLIN RAD51 GNL3 CPSF2 RPLP2 SRPK1 RPL4 RPL22L1 COPE CHM SRRM1 EXOSC9 AGTR2 HAUS6 CENPL MSN TIPIN TFDP1 RPL11 CDC26 RRM1 PRPF4 TARDBP RRP1 NOPCHAP1 EPC1 SNRPE GGT5 TTI1 ING2 XRN2 LEO1 CCNI AR MAP2K7 TEDC2 DDX51 THAP4 SF3B4 RPS21 FBL SNAP23 DPH5 LARS1 RPL10L LONP1 ZCCHC9 DDOST RPL15 HNRNPUL1 RPS25 GMEB2 MED25 PDS5A CENPI MAFA IBSP CCDC174 FEN1 KAT7 RPL24 SNRPD3 FBLN5 PJA2 RPL7L1 TPT1 ERH TIMM44 EIF4B PSMD4 NAA38 DDX10 DROSHA GTF2F2 INTS9 TUBGCP4 ZNF469 DDX20 DAD1 UPF2 TCOF1 PPIL4 NSUN7 NCOA5 PCBP1 PCNA ARHGAP1 GAMT HSPA9 TREX2 ELOB GTF3C6 KANSL2 CCNB2 SUGP1 KAT8 TNPO3 NEDD8 SRP19 TCEA2 IMPDH2 RPAP1 RGPD2 DOHH ZNF574 MEMO1 WDR46 EIF2S3 CHMP6 CNOT4 NAP1L4 NOP2 XPO6 EIF3E FXN RPL36A-HNRNPH2 ATP6V0C MAD1L1 ZNF207 DCTN3 H3-3B RPS12 EIF3A ZRSR2 KPNB1 INO80E RFLNA CCNO PSMB1 CEBPZ RPSA PAK1IP1 RRP7A SAFB RFC3 ITGB5 CASP8AP2 ATR HSCB PSMC3 DIAPH3 RPS24 DMXL1 MRPL39 RPL6 TRMT1 COPZ1 DYNLL1 HSPA8 STIM1 UBASH3B POLR2A PI4KA STX7 KDM1B DARS1 SUV39H1 PTBP1 TARS1 MAD2L1BP SNRPC SMN2 MRPL22 KANSL3 PCBP2 PRKCD EIF3C DIMT1 CCT7 SPCS3 RFC1 RRM2 PRPF31 NHP2 EIF4A3 MRPL3 IRX1 ATP6V1C1 PSMB6 MED18 RPL19 ERCC6L TAMM41 RIOK1 NACAD INO80C EPRS1 HSPE1 EIF3I UBA3 ANLN SKA3 KPNA6 KMT2A GART AK7 RPP30 DDX46 NUTF2 TUBB2A POLR2L CCT4 RAE1 PSMA5 POLR1E U2AF1 CTNND1 LCK HAX1 HNRNPA2B1 MAD2L2 UBE2A TAF9 POLD1 NUP133 NASP RPS20 MPHOSPH10 SKIC2 SNRPD2 EIF5B MLF2 EDC3 MRPL24 SUMO2 IPO5 RAD50 ZNHIT3 ANKIB1 RPLP1 FANCM NOB1 POLR1H COPS4 CCAR2 NOL6 DDX6 THBS3 UTP15 MAD2L1 NUP153 H2AZ2 NOL12 CDC25A INTS3 RBBP8 PAPOLA EXOSC7 HFM1 RACK1 CACTIN SNRNP27 MED28 MRGBP RRP12 UMPS DNTTIP2 FAM149A PSMB8 HDAC3 NEDD4 RRS1 MMS22L NUP85 SART1 ARF1 SMURF1 TPP2 SSB NIFK RAF1 RBM27 DDX55 PTGES3 RIOX2 HAUS4 IARS1 CENPW PFN1 LMNB1 BUD13 HNRNPU SRSF5 NUP88 MIS12 POLR3F ARPC2 TUBB KDR PSMD3 RPL18A ATP5F1B PRICKLE1 BDP1 NDE1 SMG5 RCC1 RPA1 XRN1 TEX10 INTS5 GLMN HAUS7 GBF1 ORC3 FDPS CSNK1A1 ESPL1 SEC31A IMP4 KCTD10 DBF4 BIRC5 MLLT1 RTRAF DPY30 RPP40 MAP3K2 PIK3CB CCT5 H2AB3 ADCY7 PRPF19 NFX1 HAT1 TRIP13 POLR2E ABT1 PARD6A TIMELESS MCL1 U2AF2 NCAPD3 VCL TEPSIN DLG5 RAB10 RPS23 RUVBL1 SAP130 ISG20L2 TAF6 NEDD8-MDP1 RPS5 VPS29 TAF8 GINS2 HSP90AA1 BRCA1 SMARCE1 CDIN1 RTF1 PSMD11 L3MBTL4 SMTN PRPF3 MCM6 NOL8 LRMDA RPS6KB1 PSPC1 GAS7 OGA DTL HNRNPL CHD2 BARD1 AK9 DHX58 PFAS DHX16 AP2A1 RRP9 FOXK1 MYC MAT2A DLD TBCD PLEKHM3 CD99L2 FAU MCM3AP SNRPG NCAPD2 PPM1D YJU2 BMS1 HNRNPDL TCERG1 POLR1B RNPC3 XRCC5 RSL24D1 CPSF7 TOP2A SP1 CEP295 CCNT2 RBM8A GNL2 DNAJC21 RPL23A CHAF1B BTF3 UTP3 YEATS2 DCP2 PTP4A2 RPS6 SNRNP200 RMP64 CD2BP2 SF3B1 CNBP PSMD13 MIOS PIKFYVE SPCS2 SEC61G FIP1L1 HAUS5 EFTUD2 CENPE TRRAP DHDDS PAFAH1B1 EIF5A2 E2F3 RPS11 HNRNPD SMG9 LMNA AQR RPS9 TLN1 PRMT6 ADCY5 THOC2 RPS19 EIF2S2 ZNHIT6 NSL1 H2AB1 OXA1L PRPF38B SMC2 RCL1 DDX21 NLE1 ESS2 ORC5 GINS4 CDK1 PET117 SELENOO FBXW4 NOC4L RBM17 TGFBR1 ZSWIM1 RPL26 DDX52 RPP25L AEN EEF1D NAT10 CDC23 MRPS15 RRAGC EIF5A WRN TPX2 SKP1 SF3A3 POP5 ELP4 RPL32 KMT2E USP37 ZNF497 GFER CCT3 MRPS9 ACTR2 RBM4 CDAN1 THG1L RAB26 TBL3 NUBP1 WARS1 CREB1 MTOR NCAPH2 DNA2 KNL1 KIF4A TCP1 TAF1B GTF3C5 CFAP20 AAR2 TP63 EIF6 PPP1CC CCNC NUF2 GNG13 NME5 WDR24 SET CSE1L SLC35E2B GRWD1 NOC3L IMP3 RPS10-NUDT3 DDX31 SNRPD1 RPS3A TRIAP1 PPP2R2A MRPL49 DDX1 UBC RPL37A RPL10A PNO1 UTP14A EIF3J NUP188 YARS1 TINF2 NCAM1 UBE2I RAD23A PTMA NFIC PFDN5 PAK2 OGDH DHX37 ECPAS SURF6 MAGOH BUD23 RBM19 FANCE TUBB1 CPSF3 RFC5 AXL ERCC2 FARSA TTC4 MAK16 SKA2 KIF18B BCAS2 MRPS5 PUM1 RHOA TBCA SNRNP35 WDR12 CDC27 UBE2C PABPC1 CCNL1 RPP21 CDC40 ECT2 DYNC1I2 MATCAP2 MDN1 BOP1 UBL5 DHX8 BRAF PGGT1B GINS1 SNRPB RBBP7 SMG8 ORC6 NEK9 PSMA6 RPS7 POLR3K VPS4A LSM1 MRPL15 INCENP RANBP3 MAPK1 GNB2 TXNL1 LSMEM2 NFYC ATP5MF ZFP36L1 NUDC NOLC1 NAA10 NOP9 NCAPG REL MRPL11 SSR3 RRP1B BCL6 TMCC3 CXXC1 RRP36 WAPL UBE3D RAC3 WDR55 PTPN1 NOP14 RPL29 TRMT112 NCAPH ALYREF KRI1 EXOSC8 SEH1L WBP11 ASF1B CRNKL1 DYNLRB1 RAD51D DCTN1 ILK SH3BGRL ARCN1 WDR3 KIF1A RPL30 ACTR3 RBM22 SORT1 NACA POLR1D LYRM4 ANAPC5 SKI RPL21 STK3 CDC6 USP24 EXOC7 UBL4A GTF3C3 POP1 UBE2B DLGAP5 DONSON DELE1 VBP1 PGPEP1 MBNL1 RPP38 FSAF1 RFC2 RPL39L ARSL SF1 MDC1 NONO VEZF1 NEDD1 PGK1 POLR1F RPS27 CDC42 PSMD2 IPO7 DDX17 USP15 FGFBP2 CHD4 EXOSC5 HEATR1 POLDIP3 PWP2 PDPK1 EIF2S1 PSMC2 PPIE RPS29 USPL1 PRKN DHX15 RNGTT JAG1 CTPS1 HAUS1 CDK2 SNRPB2 POLR2C TUBGCP5 SMG7 RPL27A PHTF2 RPAP3 ATF5 DNAJC17 SNRNP70 MSH2 WEE1 EPG5 INTS2 SYMPK UBA52 ACTR1A KRR1 ANAPC11 AFF4 RPS2 RAB35 RPS18 CCNT1 EIF1AY CASP3 SRP14 PALB2 RPL41 PSMC3IP ING3 CHAF1A TUFM SUGCT FDX2 PKMYT1 NOP16 ETF1 ADRA2B EIF2B5 TGFB1 INTS12 ILF2 VMA22 POLR2H ELL RPN1 TOMM22 BTRC FOXC2 NSRP1 POLA2 NDUFAB1 FKBPL MTBP RAD9A CCT8 CDC16 RRN3 DMAP1 CTNNBL1 LSM5 RPS14 PRMT8 UPF3A SPAG11B ITGA5 NUP42 SRP68 MRPL42 HAUS8 CDK8 POLR1A NIP7 PRMT7 ISG15 TIMM22 SCFD1 ATP5F1E POLD2 CNTRL CDK7 SIN3A NUP37 FANCD2 QPCT GMPS HJURP MMS19 RPS6KA3 DSN1 DNAJA3 RAD23B POLR1G EIF2B2 MAP2K4 RAN SRSF3 SRP72 RPA3 SIN3B HNRNPK EGFR CNR1 VMA21 MRPL4 TTF2 SPAG11A CHTF18 PRIM1 STIL MTHFD1 FGFR2 PSME4 PBRM1 TTK RPS4Y1 CKAP5 DCTN6 POLE4 PSMC6 M1AP CENPM CUL1 ARHGEF1 BORA PRMT2 POLR2B USP19 TMEM221 LSG1 LIN52 LSM10 ARPC1B CWC22 SF3B2 SNW1 PHF3 RRM2B CDH2 COG6 RANBP1 HAUS2 NUP160 PSMC5 RPL3L PPP2R1A SCAMP4 ABCB7 HDAC6 MRPL13 XAB2 OAS2 NUP93 PDS5B LTN1 SRPRB ATXN3 ZNF644 SOWAHD DDX5 FERMT2 PRMT1 RPL36AL MTX2 NEMF CDCA8 ACLY TOP1 NUP54 ACTL6A MYBBP1A FRRS1 DDX47 SPOUT1 ALDH18A1 TSR1 FANCB NOC2L USP9X TXLNG TFAP4 FTSJ3 TSG101 MYBL2 MOB4 RTCB CMIP FZR1 ITGAV SLC35A4 PRMT3 PHB2 LIN9 INTS4 PAF1 UTP4 SON FCF1 GGPS1 POLA1 HDAC2 ABCE1 SETD1B VPS35 NAF1 CSTF3 RPF1 PLPP4 C1QBP HMGCS1 PSMG4 TANGO6 RPL14 PSMD9 DNAJC24 SEC11C PPP1R12A PHF5A ARID1A ATP6AP1 DCAF1 PSMD12 RIOK2 RBM42 HARS1 GTPBP4 NMD3 NR2C2AP TNPO1 H2AB2 PRP4K HAUS3 TBC1D2B RBM14 HSPA4 CCDC86 TRPM7 EMG1 TBCE NAA25 DMP1 PRPF8 CBLB AURKA CDC45 EIF3L SUGT1 RRP15 TRMT61B EXO1 BRCA2 ATP5F1C CMPK1 SNRPN EEF1G ARL2 CLSPN TTC1 IPO4 IPO13 PDGFRB UBXN7 PES1 CPAP DVL3 SUPT16H NUP62 POLR3B PDLIM7 NVL SLX4 THUMPD1 NOL11 CIT DDX42 AP2M1 RPS3 DNAJC2 PDCD11 NUDT16L1 SPC24 LSM4 INTS7 WBP4 KIF11 STRIP1 RPL27 COPG1 NOP58 PPP1R11 RBMX2 WDR33 WDR75 RPL8 SNUPN ICE2 ESF1 BGLAP WDR59 SAE1 SPECC1L NXF1 EIF3M CRKL CCT6A RPS26 SRRM2 CAD RPN2 RBX1 PRELID3B LSM3 RBM39 ATP6V0E2 LAMTOR2 EIF3K ZC3H8 CFL1 DICER1 NUP107 RPL7 CENPC DCTN2 CTU1 SEC61A1 UBQLN4 RPL35 SRSF1 PSMB5 FNTA HNRNPA0 JUN NUFIP1 DHX9 PSME3 PSMA4 EXOSC3 AFTPH HYPK SDAD1 DDX24 SERBP1 WDR36 ADAM10 VPS28 MIS18A CEP85 RUVBL2 TSPO TRMT5 CRMP1 GNG4 NACA2 RPLP0 HROB PSMB7 AARS1 NR3C1 RPF2 STRN4 SEC13 NUP205 RPL28 BCCIP GEMIN4 PLRG1 SEC24B PRDM10 UBFD1 CENPA SIRT6 RALGPS2 POLH TERF2 CARS1 EIF5 CHMP4C ATP6V1A DDX41 VARS2 CTU2 TFRC DAW1 ZNF593 NRF1 VPS16 TUBG1 POLE DDX39B KSR2 ABCB10 PABPN1 PRMT5 RAD51C HTATSF1 NSD2 TPR STRN LSM14A PLPPR2 DDX56 DNAJB2 EXOSC4 SLC39A10 CENPH PXN UQCRB MED21 PHGDH POLL TUBA1C SLU7 CCNA2 CAPRIN1 ARHGAP11A EIF2B3 NCKAP1 IL6 NCOA3 CLPB CLP1 RPL37 GLE1 S100A9 PATL1 UNC45A SAMM50 DHX38 VPS72 EXOC4 TSR2 CEP192 MCM5 MIS18BP1 VIM PHF20 RPL23 INO80 SRBD1 SGO1 MASTL PAM16 XRCC3 PSMC4 EPC2 FANCC NUP210 SPDL1 LIG1 KIF23 PMVK RPL9 SKA1 SNRPF ELP5 RPS15A PSMD6 BIRC7 DVL1 MEN1 LARP1B EXOC3L4 CASC3 RSL1D1 BRK1 DTX1 DDX27 DKC1 RSRC1 PUS7 LSM11 POLN RPA2 KIFC1 CABP7 SCAF1 PSMB4 PSME1 ENO3 PNMA8B ZPR1 RANGAP1 DIO2 WWTR1 PPAT MAPRE1 RPS28 CNOT1 OPTN SLC25A5 MED30 DNAJC8 CEP55 BRIX1 PABIR1 MRPL2 E2F1 RAD17 OCM2 NOP53 NOL10 YWHAZ PSMD7 PSMC1 RNF40 PLK1 MED12 VPS25 PPP4C C22orf31 GPN1 RPL31 KPNA3 MELK TYMS XPC CPSF4 ZNF699 ZNF260 RPL12 AAMP METAP2 CCDC157 SF3A2 CDC7 SOD1 UBQLN2 CFLAR AFG2B E4F1 INSR NUP98 IGBP1 PSMD1 ENTPD8 STYX HSP90AB1 USP39 STAMBP YTHDC2 NAPG MEAF6 SPC25 SRP9 YBX3 ERBB2 PPAN-P2RY11 RPL7A FOSL1 EHMT1 RP9 MOS HNRNPM PRPF40A DNM2 KATNBL1 REXO2 ATP6V1B2 HNRNPF RPL18 GMNN LSM2 SIGLEC9 EIF3H MED14 RPL34 UTP14C ACTR8 SLBP PSMA1 ACTR10 STXBP3 JUNB ELAVL1 ACTR6 SUPT5H NUP214 SMAD3 LY9 EXOC2 NRBP1 MCM4 INTS6 CT55 YY1 FARSB COPB1 SLC39A7 HNRNPAB ASCC3 RPL17 NUP155 SUSD3 MSLN CENPT EEF2 CDK12 USP33 CCT2 SF3B5 BYSL DVL2 RPS17 RNF113A TONSL PKN2 TRNT1 RPTOR PSMB2 BNIP1 DUS1L PSMA2 GAR1 HMGXB3 WDR5 RABIF CTC1 TICRR CACNB4 NKAP CLNS1A RPS16 AXIN2 WRNIP1 SPCS1 SNRNP40 PNN UTP6 AIMP1 TWF1 RPS13 GEMIN2 THOC1 NUP58 OAS1 WDR48 CHEK1 CHMP2A SUPT6H SHOC2 EXOSC10 RPL13 LAMTOR4 GABRP POLD3 ORC2 FNDC11 DCLK2 PYDC1 TUBGCP3 POP7 ADCY6 TUBA4A NAP1L1 CTCF EIF1AX GEMIN7 LSM7 ADRM1 FANCA NPSR1 TFB1M SART3 MVD PSMB10 CLASP1 TARS2 MRPS12 RPL10 MRPL16 UNC50 NUP43 NUTM1 AKT3 SSR2 POLR2G NOP56 GNL3L RPS8 SEC24C NEK2 HDAC7 RPL3 CEP43 LAS1L DMD ABI1 ARGLU1 SMU1 THOC6 SUCLA2 NFS1 RPS10 UPF1 MOSMO PSMF1 ORC1 LIG3 MPP4 GTF2F1 PWP1 SEC61B WDHD1 USP32 WDR44 BUB1 AURKB ANAPC4 HNRNPC TAB1 EXOSC2 COG8 TFIP11 CSTF1 GEMIN6 POMP CHMP7 POLR2K TBC1D5 TELO2 H3-4 HUWE1 NRAS ANAPC1 EIF4E HIRIP3 SSR1 UTP18 H3-3A RBM28 MAP2K6 CDC25B SRSF7 SLC25A37 NOP10 MED22 MED9 PRPF6 CCNH XPO1 PSMD8 ACTB AAAS PPAN CHERP KANSL1 EBNA1BP2 CDT1 HGS RPS4X UTP20 RPS15 EIF3B ZCRB1 NUP35 SCX BBS10 CCDC12 RB1 PGD RPL35A MDM4 TRARG1 AHCYL2 PSMB3 PFDN2 PAAF1 POLR2I LARP1 SNRNP25 OCRL MPND PDCD5 MARS2 NGDN PPP1R35 SEC61A2 ACP1 LUC7L3 COX15
Column: supp_gad.337287.120_Supplementary_Table_S1.xlsx-HT1080_K90E_zscores-GENE_WT
Caption: Supplemental Material

Genes (1523): EIF3M HNRNPAB WDR31 RPL39 DVL2 POLA2 MCM5 NSUN5 POLR2I EIF2B1 POMP DPH2 NUDC DDX47 EIF2S2 RPL14 LAMTOR2 TIMM13 DDX18 CAD RAF1 NSL1 GOSR1 MAGOH GRWD1 KIF18A WDR12 CKAP5 VPS28 HNRNPL LSM11 CBS EIF4B TARS2 AAMP PWP1 LSM4 UBFD1 HNRNPU GART RPN2 TTC4 HAUS8 RALGPS2 UBA52 KCTD10 SEC31A HSF1 LSM2 KIF4A LTN1 SNRNP25 HGS TANGO6 RRS1 TEDC2 SRSF5 CASK PSMD8 EIF2B5 IPO5 ZPR1 ORC6 TTC1 PGPEP1 RPA3 RPS12 NECAP2 USP1 TFDP1 UBE3D RPS18 RPP30 EHMT1 ZNF260 XPO1 RNPC3 CCAR1 HNRNPA2B1 BORA TUBA3E EPRS1 IPO4 ATP6V0E2 ABCE1 DUT EIF2B4 UTP25 SNRPA PLK4 RPL28 CTNND1 KATNBL1 YJU2 MCM9 WDR44 YBX1 EIF3CL POLE2 DDX52 DDX23 POLD2 NCAPH RPL27A DDX27 OXA1L FAU TNPO1 RAD51D OGDH PSME3 MED1 EIF3J ASCC3 DIAPH1 MED18 DYNC1I2 SUSD3 SCFD1 VBP1 MRPL12 CHTOP CSTF1 U2AF1 MAD2L1 CAPG SNRPB2 ARPC3 MTX1 SNRPC DNAJB2 PATL1 PELP1 GTPBP4 RBM22 PSMD5 ANAPC4 NUP37 TXNL1 LSM10 CLNK RPS25 CHD2 CCL23 MSH2 RPL38 NUF2 CREB1 ACTG1 PFAS NACAD CENPI EIF3A PPM1D DDX20 BDKRB2 RBM4 RPA1 FAM50A SAMM50 SETD1B PCF11 NEK6 RPL31 DDX1 TRMT1 GMNN GGPS1 FSAF1 CENPC DSN1 FANCD2 NVL TP73 SAP18 MAP3K2 PRPF19 PMF1 CHMP2A PTK2 TRMT2B SMG8 H2AC16 NEDD1 ISG20L2 PXN EIF3H NUP88 SF3A1 RPF1 PNO1 IWS1 IGBP1 SEH1L RPF2 RPL5 EXOSC9 RPL35A PABPC1 MMS22L ZCRB1 LNPEP CDCA5 PHB1 PMF1-BGLAP PRPF6 CLTC PKN2 TUBB RTF1 TOPBP1 ATRIP FOXK1 CCNT2 TBCD ZNF593 MEAF6 TIMM22 MED30 ALYREF SLBP RPS23 TUBGCP2 CLASP1 INCENP POT1 TUBB1 PSMD3 TSSK2 RBMX ANAPC11 VPS36 RPS3 MIS18A SEC11C SKIC2 UBE2A TOP2A CDKN1B FAAP24 PPIL3 ZNF699 USP39 GTF2F1 MCM8 CISD1 EEF1G MYBL2 INTS3 ERBB2 USP4 RAN MYC POP5 USF1 BUB1B DDX41 SYNCRIP EIF3D SMAD3 RRM2 POLR2G GPI RPS29 KPNA6 DVL1 SRP19 SLC25A37 RRP15 ADRM1 ILF2 HUS1 LEO1 VPS4A CDC5L PSMB7 PRKCD SMU1 SAFB EIF2B3 TWF1 NSRP1 DCP2 PUM1 XAB2 CLNS1A BRK1 RBM42 CDC20 RANBP3 RAE1 EBNA1BP2 ANAPC1 CDC27 RPS14 CHMP1A NR3C1 UPF3B SART3 ENTPD1 COPA UBE2C HNRNPD FDX2 VPS51 NUP155 NONO KANSL2 BDP1 ELP5 TONSL RFC2 NUP98 RPS9 TSEN2 RPS8 C22orf31 CFLAR UTP15 LTV1 SMN1 WNK4 TUBGCP5 USP32 HNRNPA0 KIF23 PDCD5 RPL19 ATP5F1B NUMA1 KAT8 SRC SUPT6H RPL9 SRP72 RPL18 DHX38 CCNE1 RPL41 DHDDS ATP6V1B2 MRPS9 WDR55 MED22 DHX16 CENPM U2AF2 EEF1D RPL23 THAP4 AP2A1 BTF3L4 DCAF1 RCL1 SLU7 BPTF FANCE AURKB RPL23A LAMTOR4 AP3B2 PSMB2 MED28 NOL8 SKA3 HSPA8 RAC3 GNL3 PRKCE NKAP CHMP6 DMAP1 HAUS7 ATP6V0C ZNF574 CHAF1B NRDE2 RBM27 NOLC1 NUP35 TPT1 NEK9 RPL27 VPS29 TSR2 NUCLEOLIN COIL CCT4 HDAC1 ELL CDC42 POLR1D TERF2 NIFK MYOD1 ORC2 NUP160 NOP16 HEATR1 NCOR1 ZFAND4 SMN2 SURF6 SF3B3 EEF2 IK MVD RPL34 UBA2 STRN3 MRPS15 SLC39A7 RPL10L SNRPF RPLP1 EIF6 UTP23 PSME2 RPL12 MCM6 LSM14A POLR2A CCT7 PFDN1 PHAX CSTF3 CD99L2 DDX17 BMS1 SNRNP35 RBM8A RBM19 RPS4X RIOK1 GAPDH KMT2A CASP8AP2 NPSR1 RRP7A CNOT3 CXXC1 PCNT WDR59 NXF3 CDC23 CNOT4 NOP2 SKI CUL1 FBXL2 KRR1 NAPG CPSF7 E4F1 FBL RTCA TIMELESS MPND TCEA2 GOLPH3 REXO4 RPL7 PPP1CB PSMD11 NAF1 RSL24D1 TXNL4A RPL8 ESPL1 ARPC1B GINS3 TTI1 PLEKHA5 RPS17 SF3B5 RPL4 TBL3 MAP3K7 ABHD18 TTC27 PRPF4 CFAP20 RPL36 GFM1 GFER EIF3L HAUS5 GATAD2A THOC2 KLF16 MED12 CHMP4C WBP4 ACTR2 MCPH1 TMEM144 RAB1B SRSF3 EIF4A3 RBM14 GAMT SNRPG MRPS7 RRN3 ORC1 PRP4K CDK6 EIF1AX ZNF335 RPL30 RPS27A PFDN5 ZNRF3 TCERG1 NCAPD2 RPS20 PPP1R42 POLR2L PRPF40A ELOB CDC40 ABR TICRR FGD1 EIF2S3 TRMT112 RPL35 RHOA UBL5 PUS7 MED21 RPL29 RPL21 SEC24B SMURF1 MCM10 TOMM22 LIN52 TSPO NR2C2AP CFAP58 NDC80 RPL3L SPCS2 MAPK8 SMARCC1 RPS28 POLR1E SNRPB KIF22 PPP1R35 WDR48 POLR2D GINS2 ALDH18A1 PRKN ARHGAP11A WDR24 JUNB CTU2 MTBP WWTR1 DNAJC2 LUC7L3 PGD RPAP3 RRP9 SNAP23 CHMP2B HNRNPLL CCT5 TPX2 RPLP0 DDX39B POLR2C LARP1 POLA1 EIF3E COPZ1 TRIP13 MRTO4 HDAC9 TELO2 RPL7L1 UTP6 DDX11 HSP90AA1 COG3 HDAC2 ANLN NRF1 PALB2 RPL15 POLR1A NAT10 NLE1 CDCA8 BRIX1 RPL7A ERH DAW1 RPL36A-HNRNPH2 EIF1AY TGS1 NCAPD3 SF3B4 PTTG1 PBRM1 SNU13 ZFP36L1 FTSJ3 RPL39L RRM2B AK7 CENPA SEC61A1 PPP4C EGFR RPL10A GSPT1 RPN1 UCHL5 VCL ITGAV CMIP DNAJC8 DBR1 RACK1 SEC61G RAD9B NSUN3 TRMT1L SMNDC1 CDK5 UTP20 CNOT1 SNRPE PSMA4 ADCY7 STAM2 S100A9 POLR3K SPDL1 MEMO1 RPS10-NUDT3 WDR46 RPL18A SRBD1 SF3A2 TTF2 SON TAF9 RPAP1 SDAD1 USPL1 PFN1 PHTF2 WDR43 PLPP4 PPP1CC HIRIP3 PLK1 PARD6A MFAP1 CRNKL1 SSR3 NCAPH2 AQR FARSA PRMT5 UPF1 NUP214 KIF15 ANAPC10 THOC6 HAUS1 CCNB2 HSPE1-MOB4 PTMA MRPL11 RBBP5 ATP6AP1 RPTOR FEN1 ZC3H8 PDS5B NMU INO80B GNL1 LSM6 BYSL EIF3K E2F1 CCDC157 ARHGEF1 PTCHD4 IL6 POLR2J3 STAT3 MPHOSPH10 RAD51 XRN1 OAS2 NUDT21 LSG1 PAFAH1B1 LONP1 PSMA2 RPL22L1 SSRP1 SNRNP70 CCT2 RPS4Y1 NRBP1 DHX35 MRPS5 SULT6B1 NASP NEMF DDX56 UMPS VCP CCNT1 HNRNPH1 DDX51 EIF3I ERCC6L TUBG1 SMAD4 ZMAT5 CPS1 NOL11 LARS1 PRMT8 MEN1 HARS1 LAS1L USP34 DNTTIP2 TLN1 POLDIP3 BGLAP RPL36AL MRPL16 CSE1L CDC25A SUMO2 BLMH SIRT6 WAPL EIF3F GBF1 SKP1 UBQLN4 ACLY BNIP1 SRPK2 CTPS1 NFRKB GPN1 FERMT2 HNRNPA1 VPS53 GEMIN7 PTPN1 NUBP1 HAUS4 HAT1 MAPRE3 SCYL1 PES1 UBB ARL2 DDX5 TAF5 SNRNP200 CDK15 CCDC174 CDC16 NOL10 BARD1 IMP3 EXOSC10 ASF1A IPO13 HNRNPDL PPP2CA SPAG11B BCL2L1 NSUN7 CNBP POLR2K PSMC2 BCCIP UBA1 BCAS2 PNMA8B UBE2I NOPCHAP1 UTP11 DTL ATF5 NOP9 EVA1A PSME1 ACTR5 LSM7 PSMD4 SRP68 BUB1 TUBGCP4 DCTN3 CDT1 SUPT16H GEMIN2 SCAF1 GTF3C6 CCNP PSMA6 TBCE PABPC4 DCTN1 COPE EIF5A2 H3C13 NUP54 OGA FIP1L1 PIK3C2A PTGES3 GAR1 AXL TREX2 LLGL2 SEC61A2 ARGLU1 MED9 DARS1 PLRG1 CDK1 RPS16 PFDN4 TPR TRARG1 HAUS2 IMPDH2 U2SURP NUP107 SPAG11A MSN CIAO2B STXBP3 RANGAP1 ACTR3 PSMA7 DLGAP5 UTP18 ELAVL1 GNL3L PDGFRB AXIN1 PSMA3 PCNA ETF1 KAT7 PSMC3IP TGFB1 PABPN1 MTHFD1 CTNNBL1 FXN CCT8 RANBP2 DCTN6 GMPS MCM3 HMGCS1 NUP42 POLE CTU1 RPS3A NMD3 POLR1F NHP2 CABP7 UTP3 ORC4 CUL3 SPOUT1 SEC13 USP15 ODC1 SMC4 MYBBP1A BRCA1 ETV5 CDC6 PDCD11 EXOSC2 MCM2 ARHGEF7 MZT2B NUP58 PPP1R12A MRPL13 CWC22 RPP25L BUD13 VPS13D KIF11 UTP14C CEP295 RFC4 RACGAP1 DNAJC24 PPP2R5C POLR3B TCP1 HSPE1 KIF2C DNAJA3 PSMD6 RRM1 M1AP PET117 CCNC HSPA9 LIG1 DROSHA DHX9 SFPQ RPS13 NOP53 NUDCD3 DHX15 TIPIN RCC1 GTF2F2 RPS6KB1 RAD9A WDR75 DDX10 POP7 NFX1 NOC4L RBM14-RBM4 NSA2 SKA1 H3C14 EIF3C ELP4 GMEB2 ECPAS NFYC H2AB2 NOP14 SUV39H1 PIKFYVE PLPPR2 TAF8 NUP188 HNRNPF RBM25 NOL6 C1QBP POLR2B LIN9 BRCA2 DDX6 MAPKAP1 NUP133 DDX49 NSMCE1 RPL10 ATP5F1E MRPS2 CHMP3 GLB1 ILF3 PRC1 CDH2 HSPA4 PPIE CCNI RPL24 PSMB1 VOPP1 SRP54 RP9 COG6 CTTNBP2 TUBA1B CLSPN PWP2 TDRD12 MTOR INTS8 CHTF18 HDAC7 CACTIN POLR2F ANKIB1 CDC26 SNRNP40 BCL6 PCBP1 RPS26 PSMC1 ARFGEF1 GEMIN6 STIL PSMB4 EDC3 STAT1 ZNF207 MAD2L1BP RFC3 SEC61B MASTL BUB3 SET ARHGAP1 NOB1 BTRC HNRNPK COPS6 RPS7 SRRM2 MDN1 CPSF1 TUBA4A GTF2H1 NUP205 OCRL OAS1 MAPK1 E2F3 EIF3G AP1G2 JUN SRPK1 SOD1 DHX37 PRPF38B TFB2M DHODH SF3B2 POLN EXOC3L4 WDR5 TRNT1 PPP2R1A PSMC3 SNUPN SORT1 DHX58 THUMPD1 PSME4 NRAS TTK PFDN2 PJA2 EXOSC8 ASF1B RPS27L PSMC4 INTS2 RAD17 HFM1 TRRAP SGO1 RPS27 BOP1 KIFC1 MCM4 MAD1L1 PSMD7 DDX42 CCT6A MAD2L2 POLR1H LSM5 RPS19 HNRNPUL1 SMC2 ANAPC5 POLR1B METAP2 PPAN-P2RY11 LYZ USP8 SRRM1 NACA2 SRP9 PAF1 CHERP ARCN1 PRMT3 RPL13 NOP56 AKIRIN2 CDK8 MSH6 CSTF2 TNPO3 HUWE1 CCNH RPL6 PSMD13 NPM1 USP24 SRSF7 AK9 PAPOLA RAB10 ING3 CPSF3 HDAC3 SKA2 H3-3B CACNB4 INTS7 SUGT1 ESF1 FUS DYNLRB1 RPS2 CCND1 MED7 DMXL1 RPS15A MRPL42 ABCB7 CCT3 RBM28 SPC24 PIK3CB VPS72 SSB ZNF644 RPS5 EIF5B BRAF NOP10 TRAM1 BTF3 WDR74 CEP192 KANSL3 CCNL1 SF3B1 DLD WDR77 AAR2 UTP14A CHAF1A ELP3 ADRA2B PPAN NFIC RRP12 EIF2S1 PTPMT1 MIS12 NOP58 MAP2K7 FNDC11 CDAN1 THOC1 SSR2 EIF4E1B XPO6 CARS2 MBNL1 CCNA2 RAD23B CDK4 CFL1 HSF2 WDR36 COPB1 RPL11 TBCB ZNHIT6 RPL37 POLR1G UBQLN2 UPF2 SSR1 STRN4 BBS5 RBM39 NIP7 TAMM41 SPC25 PHF5A ARPC2 KIF18B RUVBL1 MRPL22 RAD51C ACTR10 PSMD12 IPO7 PRICKLE1 CIT RANBP6 DDA1 RRP36 SSX2IP EIF2B2 HNRNPC ABCB10 GCN1 CEP85 XRN2 RPL3 ENTPD8 MELK CASP3 INO80 PSMB6 PPP2R5D VPS35 RAC1 NAA38 NFIA NACA TUBA1C RPS15 RRP1 PRPF31 CLASP2 RPL32 MRPS12 NUP93 TUBGCP3 CENPN EPC2 CRMP1 NUP85 EEFSEC CENPE AKT1 NAE1 RAD50 RSRC1 INTS4 CCNB3 RSL1D1 PSMF1 INTS6 ORC5 PRPF3 PFDN6 GEMIN5 COPG1 SHOC2 CRKL NCOA5 TRMT5 RFC5 TINF2 SP1 AARS1 RBX1 RPL17 ACTB PSMA1 RPS21 DIDO1 NCAPG2 FOSL1 UBC DKC1 YWHAZ NEDD8 RPL26L1 RRP1B OPTN SNRPA1 AEN TFAP4 AAAS SMC6 YARS1 WDR33 SRSF4 COPS5 PPP3CA PTBP1 DPH1 GINS4 LRMDA LMNA DDOST CCNG2 GINS1 CDC45 MDC1 BIRC5 RIOK3 LIN28A INTS9 RPS24 RIOK2 FARSB DDX24 LYAR RGPD4 CCDC86 RPA2 PRPS1 VPS16 KIF20A SUPT5H PAM16 RPS10 FZR1 EFTUD2 SNRPD3 SF1 ANAPC2 WARS1 ZNHIT3 C5 CDIN1 RNPS1 MSI1 EHMT2 H3-3A DNA2 RPL13A RPS6KA3 NUP210 EXOSC1 DTX1 SPCS1 POLD1 DDX21 TFRC KNL1 DIMT1 PPP1R11 SMG6 SMG9 SRSF2 ARID1A RPS11 PSMC6 MAT2A HSP90AB1 TRPM7 ATP5F1C UBE2B FCF1 BRD1 MAPRE1 KIF1A ACTL6A RPP38 FANCA CDK12 CHEK1 TIMM44 DONSON CPSF2 PAK1IP1 RUVBL2 CBLB POLL CRCP PRPF8 PSMB8 POP1 RPS6 CENPT RPSA NAP1L1 UBA3 KPNB1 RBBP4 GTF2B MAK16 SEC24D SEC11A AFTPH NUFIP1 CCNI2 ZFYVE19 MCM7 SEC24C DDX31 HNRNPM NOC3L DPY30 ISG15 EXOSC6 INTS5 ACP1 MED25 PSMA5 PRRT3 EXOSC5 PSMB3 MRPL24 SND1 STUB1 CLPB EIF4E WDR3 ID1 PPP2R2A RMP64 GFM2 SYMPK SLC35A4 NDC1 CIAO3 POLD3 ATP5PO EXOC2 SAE1 RPP40 PUF60 EXOSC4 CDK2 TFB1M TLE3 NUTF2 CTC1 SLAIN2 WDHD1 ZNF473 CARS1 DCTN2 AURKA DHX8 EIF3B GNL2 RBM34 MTREX SNW1 NUP43 RBMX2 ZMAT2 SRPRB BRD4 NGDN RFLNA MRPS11 ATP6V1A VMA21 RDX PSMB5 EXO1 SRSF1 POLR2H LSM3 SUGP1 KRI1 CPSF4 NME4 SNRPD2 CENPF UPF3A NFS1 ACTRT3 TGFBR1 GEMIN4 ILK NEDD8-MDP1 PSMD1 PRIM1 CCAR2 COPB2 SRSF6 CEP55 RPL37A PSMD2 H3C15 EEF1A1 SART1 HAUS3 PHB2 TPP2 NUP62 TUBB6 GEMIN8 EEF1B2 MRGBP POLR3F SNRNP27 ERCC2 EEF1A2 NUTM1 ATR PRMT6 OR5AR1 IMP4 ZRSR2 ZCCHC9 THBS3 RTRAF PHF20 CDCA3 COPS4 TYK2 TXNL4B METAP1 CCP110 RPL36A TFDP2 DLG5 VARS1 SNRPD1 RPL26 UTP4 RPLP2 RBM17 NEK2 MATCAP2 PAK2
Column: supp_gad.337287.120_Supplementary_Table_S1.xlsx-HT1080_dOB_zscores-GENE_WT
Caption: Supplemental Material

Genes (458): RPL23A HNRNPA1 RPL6 RANGAP1 RPA1 RPL7 TASOR DST GTPBP4 UACA CORO1B RPL37A DHX9 POT1 MAP1B EEF2 ALDOA SHROOM2 TOP2A TFE3 CDV3 LZTS2 GIGYF2 SH3KBP1 WDR43 TOP2B HBS1L KIF20B MAP7D3 KRT18 RBM26 UTRN PHLDB2 RPS17 U2SURP NCOA6 RPS18 AFDN CCNK ZCCHC8 DKC1 CSDE1 H1-0 RPSA RPL38 EIF4G2 MPHOSPH10 CWC15 BOD1L1 SSX1 EPB41L3 SUGP1 MVP NUP88 EIF5B RPL3 CPSF3 PRRC2A ZHX3 RBM27 RPAP3 SPOUT1 RPL26 RRP12 IGF2BP2 PPP1R12A LMNA RAPH1 GBP1 RPL29 EBNA1BP2 RRP1B CRK SF1 SIPA1L3 GTF2F1 CORO1C ZCCHC9 PEAK1 CCDC50 PYGM RPL24 RANBP2 SSRP1 SUPT16H RBM17 EDC4 XRN1 EPS15L1 RPS29 THRAP3 SNRPA1 TASOR2 VIM SAP130 SPEN PPP1R18 NCOR1 RPL18 JUNB CCT8 PDLIM7 RPL7A CNOT12 SFPQ RPL11 RPS19BP1 ABCF1 NUP214 CDCA2 PICALM RPS13 FXR1 RPL36 DNAJB1 ATXN2L SYNPO DSP RASSF8 PUM3 IFI16 DDX18 MRE11 RPL23 PLEC TNRC6B PDLIM1 MDC1 GEMIN5 KDM5B NUMA1 RPL35A DLG5 ARHGEF5 BTNL2 NIFK CCDC59 ZC3H4 ZNF148 TJP2 IGF2BP3 CHMP2B NONO TAGLN2 RPS6 CTNND1 ARID1A EIF4B NSA2 SRRM2 RPS19 PDLIM5 MAP4K4 ERC2 AHNAK NGDN CAPRIN1 AAK1 NUP62 ZC3H15 CLINT1 RPS7 SAP30BP MRPL34 BCLAF1 NOL10 SPTBN1 APOB CHD1 MPRIP SQSTM1 ZNF865 PABPC1 CCSER2 NFAT5 RPS8 TXNL1 PDCD11 EP400 EIF4G3 RPL10A BRD4 G3BP1 RPL27 YAP1 SLC25A10 DDX21 BAZ2A UBAP2 ADAR RPS24 HDLBP HAUS6 LDHA CEP44 SP110 ASPH SNRNP200 TFIP11 CSTF2 H1-2 TCOF1 AHCTF1 HNRNPU DDX56 FLNB CPSF6 FYRD1 LIMCH1 SERBP1 CHD8 RPL34 CEP350 NUP153 NOL7 GPATCH1 RPL26L1 ARHGAP21 MED1 FIP1L1 ACD ZFR FLNC PPP1R9B UBTF ANLN DNAH3 KMT2A ZNF185 TPR PCM1 NOP53 SYNJ2 SART1 SCRIB TP53BP1 RPRD2 GNL3 CSTF2T CUX1 SF3B1 ARHGAP9 SVIL VIP ZNF638 NUP50 PRPF3 BBX EIF2A NCOR2 TRIM25 ZBTB33 CSRP1 JMJD1C HNRNPM EXOC4 CD2AP ERC1 LMO7 RBM28 ITPRID2 NOP58 ATXN2 KANK2 TOX4 CHAMP1 RPS23 PPP1CB SYNJ1 WAPL NFRKB DCD ZNF687 AHNAK2 KRT2 PUF60 TP53BP2 H4C1 PARP1 TACC2 MFAP1 RRBP1 SND1 PSD3 MICAL3 DSG2 IQGAP1 PC DDX24 ZNF593 TERF2 ESF1 DBN1 SMARCE1 PALLD DNMBP FTSJ3 LUZP1 TRIM28 RPF2 TMPO TTF1 AMOTL1 PPP1R10 SPTAN1 SYNM TMA16 PCCA NF2 DDX10 LARP4 LYAR MYH14 MAGEB2 NOM1 NOP14 DDX42 ELOA PDAP1 MACF1 NOP16 SRRM1 NOL9 CHERP RAI14 SF3B2 UBN1 H1-10 DIDO1 YLPM1 STEEP1 DDX54 IK ACACA ZNF318 CDC5L TPX2 MEF2D RGPD3 NOC3L ZYX ALMS1 HNRNPL CALD1 SURF6 DNTTIP2 CRIP2 XAB2 MACROH2A1 JUP RACK1 ACTBL2 EIF4G1 RPL22 SNX9 RPL31 HNRNPK KNOP1 RPL28 PALM2AKAP2 UTP14A MAP4 ABCE1 KTN1 CSTPP1 PSPC1 RBM10 DMD RPL21 RGPD5 CEP170 SRP54 ERBIN MYH9 G3BP2 RPL35 CD82 REXO4 CCDC86 KDM5A TOP1 RPS3A ZNF281 PHLDB1 LARP1 TCF20 SF3A1 KIDINS220 NUFIP2 RPL32 SHROOM3 C11orf98 DDX46 ACIN1 EIF5 DDX27 FUBP3 KIAA1671 FAU RPL27A YEATS2 RSBN1L PNN RPL37 PRPF40A RPL19 MCCC1 ZC3H11A RUVBL1 RSL24D1 SDAD1 PML TJP1 GOLGB1 MYLK SGO2 BAG3 CKAP5 MKI67 RPL8 RPS25 SMARCC2 FLNA ARHGEF17 HCFC1 EIF4ENIF1 FUS JUN TARDBP CCNT1 JCAD NOP56 CTTN SLU7 LRCH1 ZMYND8 LIMA1 DBNL PCNT DSG1 TINF2 IFT74 RPL13 MTDH WASHC2C KIAA1217 SIPA1L1 SNW1 NPM1 CEP152 RPL4 PRRC2C NUCLEOLIN SON DDX47 CCP110 UBAP2L ASAP1
Column: supp_gad.337287.120_Supplementary_Table_S4.xlsx-iBAQ_Values-T_Gene_names
Caption: Supplemental Material

Genes (336): PRPF40A KIDINS220 AHCTF1 PSD3 PICALM KTN1 SFPQ UBAP2L EIF4B RPL7 RPRD2 PCCA JUNB SPTBN1 RPL21 DDX24 RPL35A ZNF638 RPL34 RPS3A RGPD3 TASOR EDC4 LARP4 PDLIM5 AHNAK2 ZNF865 ACIN1 DBNL H1-0 SNRNP200 RPL4 PRPF3 CHAMP1 SUPT16H SYNM RSL24D1 TMPO DLG5 RPL23A SON RASSF8 RPS6 ZMYND8 PC EPB41L3 RPS23 CALD1 RPL27 MFAP1 KANK2 PARP1 SF3B1 ARHGEF5 ACACA EIF2A VIM SAP30BP RPS18 FIP1L1 SRP54 DIDO1 CNOT12 FAU SSRP1 TP53BP1 AMOTL1 CCT8 TPR MAP4 TP53BP2 RPL6 RPS25 EIF4G2 PPP1R18 SPOUT1 RAPH1 ZBTB33 NUFIP2 AHNAK CDCA2 MPHOSPH10 CDC5L RPL27A GIGYF2 AAK1 LMO7 NCOR2 PRRC2C UACA HDLBP HNRNPM SND1 PDLIM7 EIF4G1 DNTTIP2 LARP1 KRT18 CHERP TOX4 CEP152 GTF2F1 TASOR2 SF3B2 FLNC PHLDB1 NOP58 PML CSRP1 DDX21 MRPL34 CCDC86 DMD RPL22 RPL28 ATXN2 NPM1 LIMA1 IGF2BP3 ZCCHC8 HNRNPL RUVBL1 ALMS1 PNN KIAA1217 KMT2A UTP14A YEATS2 MRE11 RPL10A H1-10 SIPA1L1 ZYX ASPH NCOA6 DDX56 ACTBL2 ERBIN RPS8 SERBP1 PEAK1 CORO1B SVIL SYNJ2 CORO1C TPX2 UTRN KIAA1671 DSP RPL7A RPL11 SQSTM1 RPF2 LUZP1 ADAR PDAP1 CEP44 FLNA ZHX3 C11orf98 PSPC1 MAP4K4 DCD CSDE1 TOP1 PPP1R10 HNRNPK TERF2 SYNJ1 NUP153 MACF1 CCSER2 NOP16 EIF5 DDX46 SHROOM2 MCCC1 NSA2 RPL35 RAI14 RPA1 ZNF318 HCFC1 ARHGAP21 TINF2 RANBP2 CHD8 BCLAF1 IFI16 XRN1 CHD1 EBNA1BP2 EIF4G3 FTSJ3 UBTF RPL26 RRBP1 GBP1 YAP1 AFDN DDX18 SF3A1 EIF5B DBN1 RPL38 ASAP1 SUGP1 CCDC59 TJP2 RRP12 H1-2 DKC1 ZCCHC9 JCAD RBM27 EPS15L1 SMARCE1 CEP170 ZNF687 LIMCH1 TJP1 RPL13 MACROH2A1 ATXN2L SNW1 DDX54 ARHGAP9 RPS29 FLNB GTPBP4 LMNA KIF20B PUF60 MAP1B MAP7D3 NOL7 SMARCC2 HNRNPU IK ZC3H11A BBX RPS24 DNAJB1 POT1 NFRKB SPTAN1 DDX42 PDCD11 GNL3 RPL37 PLEC CD2AP NUMA1 GPATCH1 CUX1 MYLK NUP62 RANGAP1 SART1 RRP1B RBM10 CPSF6 CWC15 RPL36 U2SURP CRIP2 NOL9 MYH9 DSG1 MKI67 KRT2 CTTN G3BP1 ARID1A LYAR LRCH1 ERC2 ERC1 PPP1R12A SNX9 ANLN PALLD NOP53 DDX10 RPL19 ITPRID2 CHMP2B CKAP5 H4C1 TNRC6B DST UBN1 IFT74 YLPM1 THRAP3 ACD HAUS6 PCM1 RPL18 SYNPO NONO NUP214 SLU7 SCRIB ZC3H4 BAZ2A HNRNPA1 RPL37A ELOA IGF2BP2 PALM2AKAP2 RPL24 NOC3L CSTF2 SH3KBP1 UBAP2 DDX27 BRD4 ESF1 RPL29 RPL8 SURF6 DSG2 FYRD1 PCNT RBM17 CCP110 PPP1R9B WDR43 GOLGB1 NUCLEOLIN MPRIP KDM5A NOP56 VIP JMJD1C
Column: supp_gad.337287.120_Supplementary_Table_S4.xlsx-log2Transformed-T_Gene_names
Caption: Supplemental Material

Genes (259): EIF4G3 RANGAP1 EIF4ENIF1 SAP30BP LARP4 NUFIP2 ZC3H15 PSD3 KIAA1671 FXR1 EPS15L1 RPAP3 YAP1 ARHGEF5 CORO1B CHMP2B SMARCE1 SRRM1 EIF4G2 CD2AP HBS1L SH3KBP1 JUNB RAI14 NUP62 NUP214 SGO2 NCOR2 CALD1 MAP4 TARDBP NFRKB SART1 UTRN JUN KANK2 CEP44 CCSER2 BTNL2 SCRIB CTTN CCDC50 PHLDB2 ZC3H4 SNW1 TAF1 DBNL TACC2 RAPH1 PCM1 SAP130 PNN TCF20 EPB41L3 CCNT1 ALMS1 TERF2 NF2 CEP350 ZHX3 FIP1L1 AFDN STEEP1 EMSY KTN1 ADAR RBM26 SMARCC2 NUP153 YLPM1 MAP1B ZCCHC8 TPX2 ZNF638 PML WAPL GEMIN5 KDM5B CTNND1 CPSF3 ACD IGF2BP3 IK ANKRD17 ACIN1 TOP2A GOLGB1 PEAK1 MAGEB2 TFCP2 ARHGAP9 LIMCH1 PPP1R18 CKAP5 PHLDB1 MICAL3 BRD4 PRRC2A SYNPO SUGP1 NFAT5 LZTS2 NCOA6 TRIM25 SVIL DNAJB1 LARP1 MKI67 TNRC6B SPEN JMJD1C KIAA1217 SPECC1L LIMA1 RGPD5 BAG3 WDR43 EDC4 SQSTM1 DDX42 ZNF148 PDLIM7 PALM2AKAP2 CCNK ZBTB33 UBAP2 LRCH1 YEATS2 ZYX TFIP11 SIPA1L3 PRPF40A CHAMP1 ZNF318 EP400 TJP2 PRRC2C TXNL1 TFE3 CCP110 HDLBP SIPA1L1 DNAH3 POT1 MED1 ASAP1 ZC3H11A GATAD2B WASHC2C CEP152 GPATCH1 ERC2 CSDE1 SYNJ2 ERC1 MYLK CSTPP1 ZNF281 CSTF2T TASOR2 TJP1 MAP4K4 XRN1 IFT74 TPR SHROOM3 XAB2 ZMYND8 KIF20B CNOT12 RPL32 AAK1 SYNM CORO1C TOX4 RBM27 MEF2D ARHGAP21 ARID1A LUZP1 CDV3 IGF2BP2 MAP7D3 PDAP1 EIF5B G3BP2 EXOC4 CEP170 ASPH RPRD2 CRIP2 ANLN RRBP1 BOD1L1 SRP54 NUP88 PPP1R9B PDLIM1 CUX1 PSPC1 CSTF2 MTDH GIGYF2 NUP50 ARHGEF17 NCOR1 TINF2 DBN1 RANBP2 MDC1 RASSF8 DNMBP DIDO1 ERBIN SMARCA1 MPRIP SF1 FUBP3 CRK PDLIM5 EIF5 SNX9 AMOTL1 DSG2 CWC15 PALLD HCFC1 CLINT1 JCAD TP53BP2 ATXN2 EIF2A MRE11 MFAP1 ZNF185 RBM17 PPP1R12A PPP1R10 DLG5 HAUS6 ITPRID2 CHD8 CD82 SYNJ1 APOB LMO7 AHCTF1 KIDINS220 TP53BP1 SEPTIN9 MVP SHROOM2 ZFR AHNAK2 UACA RPA1 PICALM RGPD3 TASOR
Column: supp_gad.337287.120_Supplementary_Table_S4.xlsx-log2Transf_NO_Neg_CrapomeFilter-T_Gene_names
Caption: Supplemental Material

Paper: PMC7706707 (part 2 of 3)
